Source: Rummagene, which extracts columns of genes from supplementary tables. Genes are given as human symbols even where the study used another organism, and not in the table's order.

Genes (6): C4A C3 C6 C5 C2 C7
Column: 10143_2024_Article_2735.nxml-Table_2-Cervical_level_affected_by_OPLL

Paper: PMC11362203
